Paper: PMC6170403
Source: Rummagene, which extracts columns of genes from supplementary tables. Genes are given as human symbols even where the study used another organism, and not in the table's order.

Column: 41598_2018_Article_32906.nxml--Primary_Antibodies
Caption: was obtained from a different rat from a different litter (n = 7). Anti-CB1, CB**2**  Antibodies used for western blottingAntibody4-HNECB1CB2CyclophilinERαFAAHGAPDHMAGL
Genes (5): CNR1, CNR2, FAAH, GAPDH, MGLL
